Gene lists read by software from the paper's tables and supplementary files (Rummagene). Names were converted to human gene symbols, whatever the organism studied; row order is not kept.

Genes (12): MT-ATP6, MT-ATP8, MT-CO1, MT-CO2, MT-CO3, MT-CYB, MT-ND1, MT-ND2, MT-ND3, MT-ND4L, MT-ND5, MT-ND6
Column: peerj-11-16550-s004.xlsx-Sheet1-Table_S4_The_evolutionary_rate_of_each_PCGs_in_the_mitogenomes_of_10_gomphocerine_species
Caption: the Ka/Ks values of the mitochondrial genomes among 10 species of gomphocerine (Fig. 5; **Table S4**)  The evolutionary rate of each PCGs in the mitogenomes of 10 gomphocerine species  Click here for additional data file

Paper: PMC10726767
